Paper: PMC11167704
Gene lists read by software from the paper's tables and supplementary files (Rummagene). Names were converted to human gene symbols, whatever the organism studied; row order is not kept.

Column: JCMM-28-e18485.nxml-TABLE_1-Gene
Genes (6): JAG1 PYGL PHKA2 CDAN1 ABCB4 ACOX2

Column: JCMM-28-e18485-s001.pdf-1-Gene
Genes (45): ALDOB ATP7B ACVRL1 ACSF3 AMACR ALG6 ACAD9 ARCN1 AGA ACOX2 ACOX1 AP1B1 ADAMTSL2 ACADM ALG2 ATP6AP1 ALAS2 ATP8B1 ABCB11 ALG9 ASS1 ANKS6 ACADVL ADK ALG13 ATIC ABCB4 ARSB ABCA1 AKR1D1 APOC2 ASL ABCC2 ATP6AP2 ADA ALG8 ABCD3 ALG1 B4GALT1 ALDOA AGPAT2 ASAH1 AGL AP1S1 ALMS1

Column: JCMM-28-e18485-s001.pdf-1-Gene_1
Genes (48): DNASE2 COG7 CLDN1 BLVRA CARS2 COG4 CAVIN1 CCDC47 CYC1 COX16 BTD CDAN1 CSPP1 DLD BCS1L BAAT CEP19 CTNS CPT1A BCAP31 DGUOK CAV1 CFTR CASR CYP7B1 BMP2 CC2D2A COX5A CEP41 DHDDS COG2 BBS1 DCDC2 DKC1 CEP164 CPOX COQ2 COG5 CPE COG6 BSCL2 CIDEC CPT2 BOLA3 VMA22 CIITA CREB3L3 DDOST

Column: JCMM-28-e18485-s001.pdf-1-Gene_2
Genes (49): GBA1 GNPTAB GPD1 GNMT FOCAD ETFDH EFL1 DPM1 DYNC2H1 GNS GUSB ETFA G6PC1 FADD GALNS GATA6 EIF2AK3 GLIS3 EPM2A EARS2 GNE GALT GCDH FAS FARSA FECH FBXL4 GIMAP5 GALE GPC3 GAA ENG FUCA1 FAN1 DPAGT1 F5 FAH GFM1 GBE1 GPIHBP1 FBP1 FARS2 ERCC4 GLB1 FARSB GANAB GALM FH GATC

Column: JCMM-28-e18485-s001.pdf-1-Gene_3
Genes (48): KIF12 KARS1 HSD17B4 AR ITCH LARS1 LIPT1 LPL LIPA IDS HFE HSD3B7 LYRM4 KRT18 IFT172 JAK1 HADHB IL18BP HJV MAN1B1 HNF4A INPP5E KIF20A HMGCS2 HMGCR LIPE IL21R HADH IER3IP1 HNF1B HAMP IDUA HGSNAT IFT56 JAK2 HADHA IARS1 LYN LARS2 IFIH1 LMNA LBR INSR IL1RN LRPPRC HSD17B13 HMGCL JAG1

Column: JCMM-28-e18485-s001.pdf-2-Gene
Genes (48): MPI MMUT MRPS28 NCF2 NOS3 MRPL44 MRM2 NPHP3 MRPS16 MRPL3 MPV17 OTULIN NHLRC1 NEK8 OCLN MMAA NPC2 NFS1 MAN2B1 MKS1 MCCC2 MRPS7 NGLY1 MTM1 MOGS NFKB1 NR1H4 NBAS NAGLU MYO5B NHLRC2 MED12 NEU1 MARS1 MMAB OFD1 MRPS23 NOP10 NCKAP1L PARS2 MVK NDUFS4 NAF1 NPC1 NOTCH2 MICOS13 MICU1 OSTM1

Column: JCMM-28-e18485-s001.pdf-2-Gene_1
Genes (47): PSMB4 POMC PEX1 PCK2 PNPLA2 PEX2 POLD1 PHKA2 POLG PHKG2 PEX13 PEPD PKHD1 PSMB8 PEX12 PHKB PEX6 PCYT1A AR PCCA PSMC1 POT1 PEX16 PMM2 PEX10 PEX26 PIBF1 PSAP PC PPARG PSMB9 PRF1 POLG2 PFKM PEX5 PRKCSH PIGA QRSL1 PCCB PEX3 PLIN1 PGM1 PEX14 PCK1 PEX19 PTF1A PYGL

Column: JCMM-28-e18485-s001.pdf-2-Gene_2
Genes (46): SLC37A4 SLC17A5 SKIC2 SC5D RBCK1 RTEL1 RINT1 SLC25A1 SLC51A RNF220 SKIC3 SH2D1A SEMA7A SCYL1 SDHD SEC23B SGSH RPGRIP1L SLC39A4 SMPD1 SLC51B RFT1 RFX6 SLC7A7 SBDS RFXANK SOCS1 SLC2A2 SLC25A15 SLC25A13 RFX5 SLC44A1 AR SLC22A5 RFXAP SCO1 SLC40A1 SERAC1 SERPINA1 RMND1 SLC25A20 SLC30A10 SLC10A1 SLC39A7 RRAGC RNASEH2A

Column: JCMM-28-e18485-s001.pdf-2-Gene_3
Genes (45): USP53 TWNK VPS51 SQOR TKFC TJP2 TFR2 VPS50 UBR1 AR TRMU TRIM37 TREX1 YARS1 TMEM165 TEFM TMEM67 UNC45A IFT56 STXBP2 TANGO2 TMEM107 VPS33B ZNFX1 WDR35 TRAPPC11 SPTB TFAM TALDO1 TULP3 YARS2 USP18 SRD5A3 WDR19 YRDC TTC7A XIAP STX5 SUMF1 UROD TERT STAT2 TRMT10C UNC13D STT3B
